Paper: PMC8567396
Source: Rummagene, which extracts columns of genes from supplementary tables. Genes are given as human symbols even where the study used another organism, and not in the table's order.

Column: main.nxml--Mammals
Caption: two β subunits, but different archaeal strains present different combinations of the PFDN genes (**Table 1**)  Mammal PFDN genes, names and orthologues from yeast and archaeaOfficial gene namePDFN1PFDN2PDFDN4PFND6PDRG1ASDURFVBP1PFDN5URI1UXT
Genes (9): ASDURF, PFDN1, PFDN2, PFDN4, PFDN5, PFDN6, STAP1, URI1, VBP1

Column: main.nxml--Budding_yeast
Genes (9): PDRG1, PFDN1, PFDN2, PFDN4, PFDN5, PFDN6, URI1, UXT, VBP1

Column: main.nxml--Archaea
Genes (7): ASDURF, PDRG1, PFDN2, PFDN5, URI1, UXT, VBP1
